Gene lists read by software from the paper's tables and supplementary files (Rummagene). Names were converted to human gene symbols, whatever the organism studied; row order is not kept.

Genes (12): AP3B1 BLOC1S6 ITK LYST MAGT1 PRF1 RAB27A SH2D1A STX11 STXBP2 UNC13D XIAP
Column: 13073_2015_244_MOESM1_ESM.xlsx-coverage_data_amplicons-Gene_Symbol

Genes (5): FHL2 FHL3 LYST STX11 XIAP
Column: 13073_2015_Article_244.nxml--Associated_disease
Caption: Overall, 2**4**  Details of disease-causing mutations identified in the prospective cohortFHL2FHL3FHL4XLP2CHSGS2

Genes (5): AP3B1 LYST PRF1 STXBP2 XIAP
Column: 13073_2015_244_MOESM6_ESM.xlsx-Table_S4_Tesi_et_al-gene

Genes (6): AP3B1 BLOC1S6 PRF1 STXBP2 UNC13D XIAP
Column: 13073_2015_244_MOESM3_ESM.docx-0-Gene

Genes (11): AP3B1 BLOC1S6 ITK LYST MAGT1 PRF1 RAB27A SH2D1A STX11 STXBP2 UNC13D
Column: 13073_2015_244_MOESM7_ESM.xlsx-Table_S5_Tesi_et_al-gene

Paper: PMC4684627
